Paper: PMC4359302
Gene lists read by software from the paper's tables and supplementary files (Rummagene). Names were converted to human gene symbols, whatever the organism studied; row order is not kept.

Column: oncotarget-06-1396.nxml--Gene_symbols
Caption: dominant early-onset form of AD, mutations in three genes were identified: APP, PSEN1, and PSEN**2**  Genes associated with Alzheimer's disease (AD) that were used in the comparative analysis of single nucleotide polymorphisms (SNPs)APPPSEN1PSEN2PICALMBIN1CD33CD2APCLUCR1EPHA1ABCA7MS4A4AMS4A4EMS4A6EAPOEHADH2APBA1AGERGSK3BCDKHR1APPBP1APBA2GALAPLP2CASP3SNCASORL1NCSTNPSENENBACE1FYNSV2aRNF219TREM2PLD3
Genes (33): SORL1 FYN PSEN2 PICALM MS4A6E BACE1 NCSTN ABCA7 BIN1 PSEN1 TREM2 APP EPHA1 HSD17B10 MS4A4E GAL APBA2 APOE CASP3 SNCA NAE1 MS4A4A GSK3B CD2AP OBI1 CLU CR1 APLP2 AGER PSENEN APBA1 CD33 PLD3
